Paper: PMC7910618
Gene lists read by software from the paper's tables and supplementary files (Rummagene). Names were converted to human gene symbols, whatever the organism studied; row order is not kept.

Column: 41419_2021_Article_3509.nxml--Gene_name
Caption: Numerous studies have shown that SDF-**1**  Differentially expressed downstream target genes of β-catenin before and after EMT in the lung ADC cell line A549SNAI1VIMPPARDJUNFN1
Genes (5): SNAI1, VIM, JUN, FN1, PPARD
